Source: Rummagene, which extracts columns of genes from supplementary tables. Genes are given as human symbols even where the study used another organism, and not in the table's order.

Genes (1679): TBX18, ZNF385B, VSNL1, EPB41L4B, CT83, RAI14, NOX5, SIK2, RIPK1, APBB1IP, KIF2B, MYORG, PRLR, LIPC, MALL, SORCS1, PLEKHG7, GLOD4, SLC4A8, ZFHX3, PTPRK, PTDSS1, TBCD, LUZP2, TAF1B, FABP5, VPS13B, MARCHF3, PRUNE2, COL22A1, ARL14EP, SYPL1, MBNL3, PIP4P2, RBMXL3, CXCR5, POLG, CTSK, HRH2, NKAIN2, PTPN21, RUVBL1, DLGAP2, SCARF1, LSM8, POLR3D, REG3G, ANO2, NDUFAF2, ABRA, KLF5, RPS6KC1, ADPGK, EFCAB8, TRAT1, FCER2, RIMBP2, PPP4R3C, MID2, SYNDIG1, CORO1C, DUSP5, GRIFIN, ST6GAL2, VOPP1, TACR3, ANKRD16, AQP11, CSMD1, CAPZA3, KIF26B, SYT1, ARNT2, SH2D1B, SORCS2, SLC9A1, TRPC6, PDE1C, ATXN7, AIPL1, GRIN1, BCAS1, CES1, SPATC1, IDS, MSRA, IL10RB, TACC1, DOCK3, NUCB2, CCSER1, LSM5, FOXP2, ENDOU, NECAB1, LDB2, ANKRD46, GSDMC, GABRP, HS3ST4, APBA1, TKTL2, SPSB1, MAGED4B, SEM1, GRAMD4, LENG1, RHEB, PTGER4, PTPN1, CHRNA10, DIO3, GDF6, POM121L12, KLF13, CD244, CACNA1A, SCARA5, UGT2B17, NFE2L1, GULP1, SRPK2, ARMCX5-GPRASP2, LDLRAD3, TMEM244, MORC4, CNTRL, MUSK, RAB27B, RALGAPB, MMP24-AS1-EDEM2, KCNIP1, STK33, TSPAN18, SAMD5, CT45A1, MMP16, CCDC33, CTIF, SFRP2, CAMKMT, SP100, TTC19, SPOCK1, SAMD12, KCNQ1, ECE1, TP63, CWC22, TTC7A, LMBRD1, AFF2, TTC12, NRP2, KCNK9, ADAMTS15, ARL6IP6, CNTN5, CCDC178, TAF15, FAR2, TMEM132D, NCOA2, UNC79, DNAH11, PREX2, ABCC12, PF4, SNX25, TBC1D32, SLC5A12, SMAP2, SIRT7, CFAP251, SCARB1, SUCNR1, RBFOX3, ESRRG, RAD23B, GPR68, RHOU, C12orf42, ACO1, FGD6, PDE7B, FUBP3, PTGES, LRRK1, NKAIN1, CELF4, EBF4, SLC28A3, GRB14, PTPRG, CXorf49, BCAS3, TWSG1, MAFB, PPEF1, ROBO1, NRG2, MAGEA11, LHFPL1, FAAP100, C11orf96, KCNJ15, FUNDC1, MAOA, TSACC, UTRN, RBM15, ARHGAP6, EGFR, MAGEE1, TPK1, ANO3, MTMR3, ZC3H11B, GMDS, TCF4, PON3, RUNX1T1, SLC22A15, REELD1, CPSF2, NRDC, SMIM30, CALN1, SOX13, LYZL4, AGAP1, COX14, ALKAL1, TRIM29, RALGAPA1, KIT, PPP1R3G, CCDC63, NLRP1, DDX31, STK25, AMER1, GALR1, H3-5, CNOT6L, POU3F4, NABP1, CXCR4, MDM4, RGS21, PRMT2IP, TBC1D10A, UBE3D, TEAD1, TSHZ3, TIMP4, NRXN1, CCDC182, NPAS3, SERPINE2, FGF13, KAZN, NUP210, DTNBP1, SPIDR, NPBWR1, SLC35F4, ETV6, IGFBPL1, FGF1, DPP10, QTGAL, LRRC53, RHO, SORL1, CLSTN2, EML4, ATAD2B, MET, ARHGAP42, SAFB2, CPQ, PMPCA, IRF2BPL, MARCHF1, GRID2, GALNT11, RGS17, SLC38A3, FAM174B, SIPA1L1, ATRNL1, HTR1E, NMS, COL20A1, PDK4, CEP126, NME7, WDPCP, AP1S3, CIBAR1, ANGPTL5, TSPAN9, HPSE2, PLS3, LHFPL2, NINL, KCTD2, PTPRF, DCK, ACER3, RIPPLY2, ITGA1, NECTIN4, LMO1, HTR5A, SLC27A1, PRMT8, ANKRD55, CYLC1, BUD31, NTSR1, ZDHHC22, AOC1, ERVFRD-1, SHTN1, DKK3, NKAIN3, LUZP4, CREM, CDH11, ZMYND8, NSMAF, ANKRD11, LMO2, KLHL3, NEFM, GTSF1L, SCMH1, NRCAM, ARAP2, GLRX3, SH3PXD2B, PHKB, TMEM161B, DMRT2, TFB1M, CHST8, GOSR2, MED13L, SLCO1A2, LAT, APPBP2, WDR72, TSPAN2, UBAP2, FRMD4A, RFFL, SLC26A5, CTDSPL2, MAGI1, STEAP4, RGL1, ASB4, DDX27, KCNMA1, TBC1D19, NDUFB11, GPC4, SGO2, POU6F1, MAP3K1, KCNIP4, LYST, GMPR, TSNARE1, LZTS1, CCDC191, CTNND1, NUP214, GNAZ, RAB39A, PTS, ALX4, GHR, KCNQ3, AGBL2, IMMP2L, FMN2, CALML4, SDK2, CTSO, ZNF850, DDX1, PCMTD1, ABCA4, SRRM4, FAM240A, ZNF706, HEATR1, CBLB, IGFBP3, NPVF, GBA3, NTRK2, TARS1, RPL11, EN1, UNC13C, LLGL2, PTK6, IGSF1, EEF1A1, NXPE2, FAM168A, ZPBP, RALA, SV2B, WDFY1, RORA, SNX7, FBLN2, FAM124B, CDKN3, GPRC5A, GLI2, PPP1R3C, LYPD6B, EXOC6B, ECPAS, FIGN, TMEM132B, COPRS, LMCD1, FGFR1, OPN5, CD38, SEMA3E, ZCCHC24, IL1RAP, ZIC3, PXDNL, CDH9, SPANXN1, SLC15A4, OPCML, TAS1R2, CDH20, CDH5, DCN, STK32B, CSMD2, OR2K2, PAH, AVL9, ANAPC5, HMHB1, ADGRB3, LGR5, GTSF1, ITSN1, NEK7, ABHD5, NPSR1, ABCB11, PHACTR1, CACNA2D4, MBIP, KALRN, RXRG, EPB41L4A, IGFL1, UFSP2, SLC35H1, THSD4, ZBTB16, ZNF804B, PDIA5, CFAP92, ADAMTS17, MYO1B, NALF2, PI16, PPARGC1A, NXPH2, CACNA2D3, ACKR5, HDAC9, GSTM2, ELAVL4, CRYBB3, TERF1, IGDCC3, NTM, SEZ6L, TENM4, SUSD3, RAD52, DNM1L, CCL3L1, PTPN3, IQCE, GAL, MAGI3, ZNF121, ZMAT1, RBPMS, ASTL, FKBP15, TXNDC5, GASK1B, MGAT4C, RNASE7, RALYL, ZNF644, ATF7, RBPJ, MACROD2, RASAL2, CDH6, CTXND1, ITIH5, NRSN1, CCR1, STRN, FMN1, FAM133A, SH3GL2, PET117, SPOCK2, HABP2, NSD2, PHLPP1, ARL6IP4, CDC14C, NCKAP5, OTOGL, KCNK2, SYCP2, MON2, PJA1, GPS1, SAMD4A, GABRB3, CBFA2T2, SLCO4A1, COMMD1, ITGAV, CCNL1, MYT1L, OTX2, NT5DC1, MOCS3, TMEM163, GRID1, DENND1B, SH2D4B, PTPRO, ABR, FTSJ3, TESC, FOXN3, BTNL9, GRIK4, QSOX1, MTMR1, AGTR1, EDDM13, FAM47C, DNAH17, ZNF423, LOC400499, EBF3, GRK2, ZIC4, SLC25A10, ISL1, RREB1, RSPO2, PPP1R3A, PFDN4, UBE3A, RNF216, PRMT3, TBC1D1, RPS6KA6, ATP13A1, CAV2, RPTOR, SH3GLB2, SLC13A4, SPECC1, PXN, GDPD4, LYPD6, GPR75-ASB3, AUTS2, FANCC, ITPRID1, CST2, HPCAL1, FAM110B, PACRGL, SOX5, NCOR2, NTS, GPR174, TUSC3, FDX1, THSD7B, PRSS55, FER1L6, LMOD2, SLITRK4, SHC3, NRXN3, ALCAM, SULT2B1, SMARCD1, CNGA2, GRM5, PRPF39, FMNL2, TBX4, CD160, FBXO33, GRIP1, NAB2, PORCN, XDH, UBTF, AGMO, REST, SLC26A3, EDN3, ZMYND15, PTPN11, C1orf52, JPH2, GAB3, IFT27, ITPR1, RFTN1, BACH2, ADAM12, TEX10, MTPN, UBE2E3, SCN10A, RAD21, SRCIN1, FGD3, TRPV1, C1orf94, ADCY1, KRR1, PTGFR, FAM171A1, RASL11B, CRNN, ELF4, LEUTX, ENOX2, CHSY3, C1orf53, MUC19, ZNF800, OOSP4B, FAM222A, SALL3, PALD1, NLGN1, SMCO4, CFAP20DC, SCUBE1, CCN4, ALG10, CDYL2, ACTRT1, EMILIN2, OPHN1, SLC35F1, CAPZB, ATP6V1G3, SLC23A2, SEMA6D, SCG2, DNHD1, CYP2W1, SALL1, IRF1, GTF2H5, KCNK1, ACTR2, FOXI3, CHM, SEPTIN6, PRPF19, IFNL2, ATP9B, NOL4L, ZWINT, SEC14L1, RAG2, SMARCA1, PRELID2, SHB, MAPKAPK2, AMZ1, RBFOX1, PWWP2B, C4orf54, GPR139, SLA, ETV5, PTRH2, LGI1, UBE3B, IFNGR1, SNCAIP, FCRLB, FGL2, BCAR1, GRAMD1B, ANKS1B, SRGAP3, NT5DC3, AKAP12, MMEL1, GASK1A, CCDC120, ZNF75D, LRP1B, TMTC1, CHCHD4, OXR1, OR10P1, DTNA, EPHA7, FNDC11, MIGA2, CTLA4, FGD5, CFHR4, TMEM92, HCN1, SPOP, CNTNAP4, SPDL1, ZNF846, ARL5A, KRT82, DNM3, NCOA1, CALB2, RPN1, REDIC1, OGFOD3, ZNF316, NAT2, POTEA, COMMD10, TFAP2B, DGKI, AK8, DNAH5, ADGRE5, HECW1, QPCT, COL19A1, AATF, ETV3, TINAG, TARS3, MRRF, PZP, ABTB1, CSMD3, PGLYRP4, ARIH1, PCP4, NOS1, CACHD1, SLC2A13, KANK1, MAN2A2, PRB2, GALNT17, UXS1, INPP4B, PCDHGC3, MYO1D, CDC42BPB, ZNF326, SLC25A51, KCNT1, AP3B1, FGFR2, GDF9, HERPUD2, ADGRF1, HS6ST1, HTD2, CTNNA2, BCKDHA, ANXA2, ATXN2, PKIG, NAP1L2, TENM2, NELL1, SLC6A1, ATP2A1, ACACA, TBCE, NCALD, TNC, ARMC12, TOMM70, FAM114A2, CKB, PAAF1, DDX18, PAK5, TBX15, PTPRT, ADAMTS16, FRMPD2, PRICKLE2, PTCHD1, SPRED2, KIF16B, CRACR2A, PREPL, PREX1, SLC35F3, THG1L, HPN, CNKSR2, KCTD1, TRHR, PDE4B, CDH8, RNF180, HNF1B, GPR20, LEKR1, GABRG2, TRAPPC9, KCNC1, UNC13B, TYW3, PHTF1, GRM8, LSAMP, SARAF, OLIG3, TNRC6C, ULK4, ANKRD13C, SEMA4B, XPNPEP1, SPATA13, TAC4, BMPER, TAS2R16, DCAF10, DSPP, IL1B, ACCSL, ACTBL2, PCLO, NEK8, SORBS2, ZNF420, TMEM170B, HACE1, CDH2, SLC8A1, NAALADL2, VPS13A, TFG, ZSCAN25, GSTM1, CBFB, FERMT2, PNMA8B, SPAM1, DPYSL2, PKIA, ZHX1-C8orf76, RASGEF1B, ANXA6, TGFBR1, SLC13A1, JCAD, PDCD6IP, FGGY, SNX13, ADAM29, C8orf34, TMEM196, C11orf65, COL12A1, B3GALT4, SPATS2L, MDFIC, RANBP3, CNTN4, TUNAR, PPP1R13B, KCNK18, AEBP2, IYD, TNNT2, ERCC1, UBP1, NUP188, FAM107A, STON1, CACNA1C, F5, FOXQ1, LMO3, DST, PHF24, CNPY1, OR8G1, EWSR1, LSM3, BPIFB1, SPIN4, MAP2K1, LPAR3, UBE2NL, PLA2G10, RLIM, DCHS2, URI1, FRS2, ACRV1, SELENOP, YIPF4, DCBLD2, CDRT15, EPHB1, EMG1, KDM6A, HSD17B3, MOGAT1, YTHDF3, KANK4, PON2, BET1, CACNA1H, LGI2, ENKUR, OR10H4, PCSK2, EPC2, DACH2, DALRD3, C7orf33, DGLUCY, SV2C, GALNT9, SLC12A2, TXNRD3, XPA, CREG2, ELL2, PEX5L, SNX2, SPATS1, KMT5A, LYSMD1, TRIM4, TMEM164, ZNRF3, NPAP1, VGLL4, KCNC2, TPD52, FRMPD1, C10orf53, PDE11A, CIITA, SPRY1, MYL2, CHST11, ELL, MAK, ARHGAP15, GNB3, TMC7, PLAAT3, SLC4A10, CDH4, ITGA9, STK31, LRIG1, ABO, PCDH7, LEP, SCGB1A1, WDR45B, SOX14, LARP1, BARX2, DNAH12, PLB1, STXBP6, DAB2IP, ZBBX, ZFAND5, EXD3, ABCC8, ADCY10, LSG1, USP26, SUFU, SETMAR, JPH1, ERP27, ARAP3, SYN2, MANEA, ATP8B4, TENT5A, ADH7, AGO2, CLK1, DGKB, TMEM72, CGGBP1, ST6GAL1, CCL4, DDX47, ADGRD1, BCAT1, TNR, IGF1, CDKL5, DNAH2, HTR1B, CHD6, SCML4, BBS9, GSS, THRB, ANKFN1, CDK14, JUN, PFKFB3, LARP7, SPATA31D3, DACH1, ATP13A5, KLHL13, LRCH1, IFT52, SNTG1, ZNF793, SMYD3, GRXCR1, THUMPD2, KDM3A, INPP5A, C1QL2, CA7, ZBTB2, GFRA2, AGXT, LRRC69, RIC8B, SCAPER, ARHGEF4, TRIM32, THRAP3, VCX, EDIL3, GOLM1, SEMA3A, CSTPP1, SSPN, ADAMTS5, ELMO1, TECRL, CXCL12, CEP152, TTC22, SH3BGRL, PTPRB, CTNNA3, ATXN7L1, SESN2, AP5B1, CPN2, NODAL, PPP2R2D, NUF2, GSK3B, RPN2, ABCA13, TMPRSS7, ADAM23, PSMB2, TNS3, SNCA, RAB28, NOVA1, TSSC4, MAPK4, WIF1, RHPN2, DEAF1, RGS9, TENM1, TRPM3, HAPLN4, CAV1, URB2, ROBO2, RGS1, LRRN4, STAU2, PDE1A, PKP2, SGF29, PTBP2, MAD1L1, ALPK1, RALGPS1, STX11, COL5A1, MPZL1, SCAND3, TCERG1L, SNX27, VPS8, DOK2, ZHX2, SRSF7, DIS3L2, STUM, TRPM1, RP1, MAPK1, NUDT11, ATP2B2, PARD3B, DHRS2, SNX16, KLHL29, EFHB, FSTL1, SNX20, USP9X, SNRNP70, FILIP1L, DDAH1, TMEM79, SLCO1B3, ZBED2, MRPS10, FSCB, EXT2, BCHE, TGM3, CCDC57, SPIN3, ADAMTS2, SLC6A15, SLC12A5, GRAMD1A, HTR1A, NLRP14, THAP12, SBK1, IST1, ALK, RSPH4A, CNR1, NRN1, CHCHD6, POLE4, CCDC177, GRIA3, MANF, MYO5A, SH2D4A, CCNA1, HHIPL2, COL28A1, ALDH1A1, DENND1A, HINT1, ACBD3, EYA2, CBFA2T3, IFT57, PXK, MRO, RARB, PPM1A, ALDH8A1, ZNF804A, PSD3, MINDY3, TEX35, MINDY1, KCND3, C9orf72, LRRC4C, KIZ, GYPC, RAPGEF6, CLYBL, SLC6A11, EFHC2, IGFBP1, DERL3, COP1, LCE3E, AHR, CTAG2, TEX51, SBSPON, MARCO, DOCK4, SEPTIN9, DCAF12L1, THBS4, CNTN6, KATNIP, EMCN, EML5, EFNA5, KCNC4, GAS7, GHRHR, NHSL2, RBL1, CKAP5, TCEAL2, PSEN2, NRG3, AGTPBP1, GKAP1, PSD2, PTH1R, WDTC1, ZFPM1, ADGRL2, PAQR5, ATP2C1, ELP6, KCNH8, ZBTB20, PANK1, RD3, HDGFL1, CEP63, IMPG1, ABTB3, HRNR, CENPW, ADCY5, INTS6L, TMTC2, ICE2, RFPL4B, C1GALT1C1, CDK18, TBC1D2, TNFSF15, PLCH2, UGT8, PBX1, GPR156, BICDL1, ADCY8, CNTNAP5, SYT10, C20orf173, GPATCH8, ACOT11, AMPH, CHD5, SLC11A2, FLRT3, CHRNA1, ARID2, EPHA3, USP31, LMBR1, CAST, ALLC, ARL4A, KICS2, CD52, BANP, SCX, ALDH1B1, CAPZA2, RASGRF1, SYT9, ZC4H2, SPATA16, RAB31, KCNIP3, HELB, SLITRK2, CD300LB, UCP3, GZF1, SPNS2, KIAA1549L, ACLY, PPP1R9A, UBASH3A, STRIP2, XPR1, SRL, OR5M1, JKAMP, PTPN23, IL1R1, WFS1, NR5A1, PHC1, SLC34A2, POLQ, DCX, SHISA9, SOX7, AKAP6, IGSF5, SMAP1, UBE4B, AR, UBE3C, INSC, HNF1A, ZNF536, RBM43, SMARCA2, PLXNA4, TES, DEF8, TLR5, GIMAP7, KBTBD12, CYP19A1, PCSK1, TCHH, PRKAG3, XYLT1, PITRM1, TROAP, SGCZ, OR5H14, ABI2, S100PBP, CEMIP, NAPEPLD, ZNF385D, NEK11, LAX1, MEGF11, MED12, CTTNBP2NL, KAT7, CRHR1, SDC2, CD226, FXYD5, OSBPL11, ST8SIA4, ERC2, ARID1B, NPS, MMP13, NAV2, AP4E1, SLC17A5, UTP23, ALKBH5, CDK8, XAGE2, CWH43, LGALS2, CA11, BMP3, PLXNA1, UGGT1, VRK2, PLCH1, ETV1, SLC25A52, NLRP5, CBX4, PTK2, RCN1, SIN3A, NFKBIA, ADGRB1, EHF, TLR4, POFUT3, NDN, EXT1, OR10H3, COL1A1, SRD5A2, TMED3, TMEM63A, UBE2O, PGCKA1, PCSK6, PPP1R2C, MME, ATF7IP, ZHX3, TLN2, PLA2R1, GALNT13, GUCY2F, COL1A2, RNF213, THNSL2, PSAT1, PTPRN2, SPCS3, VCF2, FBN1, FBN2, FNIP2, DAB1, ABHD12, PODXL, BHLHE40, TSHZ2, TBC1D7, COL4A6, CRPPA, ZNF229, ANKRD26, COL27A1, DNAJB9, ATP5MC3, CHRNA9, IFNL3, ALDH1A2, ANK3, MIER2, FCHO1, ADCY7, RABGEF1, TNFAIP2, PSG2, GRAMD2B, KCND2, HMCN2, DIPK2A, IGLL5, SPACA3, CHP2, KIAA1217, DYRK2, ELAC2, EFNB1, HMGCLL1, ALG13, INTS8, GPR26, ACTR3B, NUBPL, EDEM1, ARHGAP12, NUAK1, MCM9, DPP8, UVRAG, GALNT6, C20orf96, FZD9, FGD4, PBDC1, CD276, SNX29, CCDC15, PHF21B, UPRT, GPM6B, FAM13A, ADA2, MGAM2, WAPL, RUNX1, DPYD, KCNV1, TMEM117, AGK, NQO2, IL20RA, ASPH, NTRK3, ZP4, PI15, LIPN, MED30, IRF3, INTU, KIF4B, TSN, C4orf33, HS3ST2, SLC25A25, OR6C4, NYX, ARRDC3, MCTP2, B3GALT5, PKP4, BTBD3, COLGALT1, CARMIL1, GPSM3, UBE2V2, CD2AP, LGSN, POU3F1, CUX1, CNOT2, ACSL3, SIGLEC5, ERN1, TPD52L3, ROPN1, TMEM63C, ISY1, ACVR2A, TMEM255A, RBMS1, CNTROB, DNAH7, FZD8, SYBU, ABCC9, PHLDB2, KCNK10, IL20RB, MSI2, ARG1, CBLN1, MTHFS, THADA, IL36A, FMR1NB, CCDC34, REN, TMEM238L, TRPS1, SND1, LILRA4, WDR53, GRIN2B, AGBL1, TATDN2, LYZL2, NDEL1, ZDHHC16, CDYL, ANTXRL, SYT13, CNIH3, KIF21A, CYRIB, ERC1, TBCEL, SAMD8, PACRG, BARD1, KCNN2, SLC39A10, PIP5K1A, NKX1-2, TOX3, RELT, ATP2A2, TTC29, SLC9D1, SART3, ARHGAP35, PLEKHO1, RTL3, PRKACG, LRTM2, GLTP, FOXD2, RAET1G, ANGPT1, FGFR1OP2, PPP4R4, MAGI2, PDE10A, ISYNA1, FERMT1, FAM135B, DUS1L, IGFN1, SHROOM3, GTPBP1, DMGDH, BTBD8, PRKAR1B, PID1, TTC34, SSTR4, PRDM14, PLEKHA6, TXNL1, NAV1, IL33, GNAT1, IRF4, PALMD, PABIR1, NUDT5, LGALS14, ADAR, CRIM1, KCNG1, PARP1, BMP7, CAPRIN1, TMC2, CAPS, DHFR2, ZNF182, RASEF, TG, IQSEC1, SUPT3H, SKAP2, MYOCOS, RNF126, KLF8, USP11, STMN2, SPP2, LOC728743, SNTB1, LPP, TLE1, ANKS1A, LCE3C, LYPD1, GRIK2, TENT5D, EMP2, FOSL2, DNAH1, LBR, TLE4, SIN3B, YLPM1, WWOX, LIMS1, TFCP2, SIPA1L3, ZEB1, TDO2, MGAT5, TBX3, PHF21A, KHDRBS3, PGBD5
Column: mmc2.xlsx-Sheet1-Unnamed_4
Caption: Supplementary Table 2

Genes (581): POLR2M, TOP1, SYT17, ATP6V0C, G3BP1, FKBP3, UPRT, CLDN7, WNT5A, ZZZ3, CEP295, RBM7, PRDM16, HSH2D, HIF1A, OLA1, UBB, EFNA5, TMEM175, MOGS, PRSS3, MLX, TRIM39, RCL1, TSLIG3C, ARHGEF37, APOBR, GET1, TMEM11, RAD54L2, OAZ2, PRAP1, ABCD1, CCDC77, STK24, LOXL4, E2F5, FSTL3, FERMT3, AVL9, C8G, GPRC5B, KLHL26, SH3BP4, UGT1A7, PAH, TMTC1, PDXP, PEX11B, ESRRA, ZSCAN25, ACSS1, MKRN2, GPC6, EHBP1, BCO1, C8orf44-SGK3, TRAF3, PIP5KL1, CCL26, FPGT, COL5A3, SCO2, MET, CCDC138, P2RX6, SENP3, MIPOL1, BIRC2, USP49, C1QL1, MAB21L4, ATXN1, SP9, LSM4, CLIC3, FLNB, BCL7B, NUCKS1, TPK1, MLXIPL, CCDC50, RHOF, ZNF766, PTPN18, SNX15, ELOB, EPB41L5, DHX58, POGK, PRRG2, RCAN3, GSTP1, MKNK2, SLC12A2, SLC36A4, DHX36, SYT7, RUSC2, BMPR1B, ZNF417, RBAK, ZNF302, MFAP3, LLGL2, ASB7, TCEANC, CCDC117, BPNT2, PARPBP, NRIP1, SLC39A1, PCDHGB7, MYL9, DPY19L1, PPP3CA, TMEM253, MESP1, ACTR1A, CPSF6, SOX4, NPNT, ZNF773, NAA50, PPP1R12C, CXCL17, NBL1, GABARAPL1, PGAP2, DMAC2L, ZNF383, NAV3, CXCL8, MAP1LC3B2, DNAL1, ELF2, CAVIN3, TMED7, ZNF33A, ZNF621, JADE1, MCAM, NOTCH3, RAC2, CACNB1, MID1, CSRNP3, ITGAX, KEAP1, CLDN12, PRSS8, RESF1, CHMP1A, DEDD2, NEDD4, SIGLEC15, TK1, IFI6, CRAT, PJA1, C1orf116, IGFBP3, SYNPO, ZNF281, OPA1, ATP6V1H, PDZK1, SMUG1, PKN3, ARB2A, MAX, CDA, SLC25A5, SPARCL1, ACSF3, SYNCRIP, LZTR1, PYCARD, BCR, CERS4, QNG1, TSPAN3, ADGRA2, IMPACT, PPARA, FBLN1, POU2F1, ZNF473, REST, TBL1XR1, SH3BP1, PTPRH, RAB3IL1, IL6ST, PHF10, FYTTD1, PDE7B, PPFIA4, MAFF, ZDHHC12, RIMKLB, BCAP29, ZNF12, CMSS1, AMD1, SLC38A2, SPC24, HCFC1, NAMPT, UPK1B, MNMIP1, GCLM, GCOM1, ANKRD49, TMSB4X, CS, VCPKMT, MYC, BCL2L1, PRSS22, KIF2A, MOGAT3, SCNN1A, HEATR1, B4GALT6, XAF1, CDC42, C21orf91, IZUMO4, ATP6V1F, PDLIM2, ARL5B, RAB4B, RPL17-C18orf32, CERS6, MRPS35, CD7, ANO9, PTGDS, NDRG4, FLVCR1, PGRMC2, SLC6A6, POU2AF2, PRDM12, KCTD11, BPTF, SPATA2, ARMCX4, TMEM139, RASAL1, SLC36A1, MB, EVPL, CDKN2AIP, SEMA4C, TMEM184C, ATP13A2, ERC2, CTDSPL2, TRANK1, HRH1, TLCD2, BLVRB, PVR, BATF2, FADS2, COMMD10, PEDS1, MYH10, RABL6, WWTR1, TMEM117, RASGEF1B, ADI1, TP53INP2, TM4SF5, KCTD6, HMGB1, CFAP57, TRPV3, ZC3H4, SOS1, TMTC2, ZNF836, KIAA1614, UBA7, GJA5, FSIP1, PGAM5, AKR1B10, GPRASP2, TXNDC5, BCL11A, ADCK5, SLC7A9, LGALS4, FAM133A, DPYD, TMED5, UBE2V1, VTN, TMEM132A, ASAP1, SLC35D4, HSPA1A, LRRC8E, ZNF532, DISC1, TNS1, MEGF6, NIBAN2, ADAMTSL5, ETNK2, PRRC2C, NPC1L1, H6PD, P2RX5, CLDN1, SLC38A1, COXFA4L2, LCAT, ICMT, MVD, ZNF546, P2RY2, FAM110A, CAPN12, GRIP1, PSTPIP2, PTPRK, SPINK5, LGI4, ZNF736, TRIM34, CCSAP, MRPL41, MAPK8IP2, ZFAND3, CAVIN1, IVNS1ABP, LRMDA, CYP2S1, RSU1, RAVER1, STAG1, MTERF1, ADSS1, AGPAT3, SERTAD3, KRT16, BNIP5, STT3B, UBALD1, ASB6, RNF34, CEMP1, IPO7, NPM1, NFIA, AFM, CDH1, GSKIP, ACER3, RTL8A, PPP2R3A, MOB1B, LONRF2, CALB2, ARPIN-AP3S2, DSTN, KIAA1328, FBXO6, GASK1B, PTAR1, NEU4, SMARCA1, ARRDC1, LMF2, CALHM3, ZBTB21, SLC7A11, MDM4, BIK, AOC1, PLA2G10, CDK17, TTYH2, PPFIBP2, BTG3, PLEKHH2, EDA, SQSTM1, UGT1A1, RPS15, RRAS, CPLX2, MGAM, CBX3, ASNSD1, ANP32A, SORBS3, AP3S2, POU6F1, LMAN1, SACK1E, GRAMD2B, GNG12, SCIN, POLR2A, KLK10, COX6B2, EML1, CDC37, LPAR5, FSTL4, H4C14, LAMB3, MRPL1, WNK1, DIAPH2, KRT7, PFKFB2, FXYD3, RNPEPL1, POU5F1, HSDL2, SLC16A6, SCARF1, HSPA2, ANPEP, EML4, TSHZ1, COL16A1, UBE4A, KCNK6, ID2, GULP1, SHROOM1, UTP20, MST1R, FOXN3, SPTBN5, APOA4, AHNAK2, RPS6KA3, PRKD3, GRHL1, WDR5, SEPHS2, POLR1G, RHBG, SLC16A3, UCHL1, RFNG, CPNE8, ANXA3, EIF4G2, FAM199X, RPS6KC1, TCIRG1, NMD3, MICALL2, OAS2, LPP, ZC3H10, TBXA2R, KYNU, PDGFA, NRCAM, ACAP1, ZNF155, CD68, SCMH1, ACSS2, PAQR4, APOL3, LEMD2, C10orf90, PLXNB2, ZACN, ACSM5, DENND6B, CAPN3, RPS29, LAMTOR3, DND1, SCAMP1, PRRT2, AMZ1, IQSEC3, SH3PXD2A, SLC51A, VNN2, JSRP1, ADORA2A, KRT19, ARFRP1, H2AJ, LRIG3, ITGA10, NKRF, SNU13, RAB38, NUF2, FRMD1, ME2, SLC7A2, HERPUD1, VAV2, PAWR, RSBN1, ADGRF4, FGB, ZBTB1, ZNF524, BRI3, SMARCC1, SIRT7, RIPK4, MUC4, ANGPTL3, ATP5F1B, TRAF3IP3, ZNF488, AMIGO2, CXCL16, MEGF9, JUP, IGFBP6, ALS2CL, EPHA1, BPIFA2, SLC35E1, MYADML2, ALPI, SELENOI, BUB1B, DYRK1A, RMND5A, CEP20, MAP2, ALDOC, ZBTB10, PLCB1, CACNB2, LCLAT1, FA2H, RTF2, EVI5, VAMP1, PPP1R14D, LAGE3, IL1R1, HGSNAT, VEPH1, GNAQ, SOX5, ANAPC11, CDK4, FAM110B, CACFD1, RBMS3, SLC35C1, DNAJC25-GNG10, GLI2, DEXI, HIC1, SCG2, ZNG1F, ABCC2, NBPF11, MIS18BP1, CA9, PDS5A, TMEM150B, PLPPR1, TMEM200B, FAM177A1, RBMS2, IL7R
Column: mmc3.xlsx-Sheet1-Supplementary_Table_3_Differentially_expressed_genes_in_CASC11_KD_MHCC-97H_cells
Caption: Supplementary Table 3

Paper: PMC9490101
